Paper: PMC5391234
Source: Rummagene, which extracts columns of genes from supplementary tables. Genes are given as human symbols even where the study used another organism, and not in the table's order.

Column: aging-09-823.nxml--Gene_symbol
Caption: For each 10μL TaqMan reaction, **4**  Genes, gene symbols and TaqMan probes used for the study of gene expression in the anterior horn of the spinal cord and frontal cortex area 8 in ALS cases and controls including probes for normalization (AARS, GUS-β, HPRT-1 and XPNPEP-1)CNPAARSAIF1BSNCTSCCTSSIL8DDNDNAAF1DNAH11DNAH2DNAH5DNAH7DNAH9DNAI1GABRA1GABRB2GABRDGABBR2GFAPGAD1GRIA1GRIN2AGRIN2BGRM5HPRT1ITGB4IFNGIL1BIL10IL10RAIL10RBIL33IL6IL6STCD68HLA-DRBMALMAGMBPMOGMYRFMOBPNRN1NEFHNETO1NKX2-2OLIG2PCLOPDCD1LG2PTGS2PLP1FRMPD4SLC1A2SLC11A1SLC17A7SOX10TLR2TLR3TLR4TLR7TFTNFRSF1TNFaXPNPEP1GUS-β
Genes (62): AARS1, AIF1, BSN, CD68, CNP, CTSC, CTSS, CXCL8, DDN, DNAAF1, DNAH11, DNAH2, DNAH5, DNAH7, DNAH9, DNAI1, FRMPD4, GABBR2, GABRA1, GABRB2, GABRD, GAD1, GFAP, GRIA1, GRIN2A, GRIN2B, GRM5, HPRT1, IFNG, IL10, IL10RA, IL10RB, IL1B, IL33, IL6, IL6ST, ITGB4, MAG, MAL, MBP, MOBP, MOG, MYRF, NEFH, NETO1, NKX2-2, NRN1, OLIG2, PCLO, PDCD1LG2, PLP1, PTGS2, SLC11A1, SLC17A7, SLC1A2, SOX10, TF, TLR2, TLR3, TLR4, TLR7, XPNPEP1
